Paper: PMC13600687
Gene lists read by software from the paper's tables and supplementary files (Rummagene). Names were converted to human gene symbols, whatever the organism studied; row order is not kept.

Column: mgen-12-01795-s002.xlsx-S1-Unnamed_11
Genes (5): KRT5, KRT1, KRT20, C1QL3, KRT16
